Source: Rummagene, which extracts columns of genes from supplementary tables. Genes are given as human symbols even where the study used another organism, and not in the table's order.

Genes (64): CDH20, COL9A2, EMILIN3, TCF7L2, TMEM47, GAS2, FGFR3, RPE65, MYH7B, ETF1, MYF5, PKM, ESRRG, NABP1, GDF5, SOX6, PTPRD, TAFA5, CPA6, RGMB, SERPINE2, FGFBP3, CDH19, SMN1, COPS9, BICD2, CNDP2, C1QTNF6, SETBP1, OSR1, WFS1, ZCCHC24, C1QTNF1, RGMA, TGFBR2, SLC35G2, NFIA, GFRA2, TPI1, ASB6, TBC1D20, CRIM1, FABP7, PAWR, HBP1, CTH, FOXC1, EBNA1BP2, FGFRL1, TMEM37, RASL11B, PCDH8, JARID2, SCFD2, CDKN2C, CRABP1, SPSB4, CDKL1, ELOVL2, ADGRL2, PLAC9, STOM, ASIC2, CDC42EP3
Column: 12861_2015_95_MOESM4_ESM.xlsx-Significant_Genes_RV_txt-Unnamed_1

Genes (137): ACTR2, NR2C1, RASL11B, CBY1, ARPP19, SDHAF3, CCDC174, RLIG1, HS3ST1, C1QTNF5, PDZD11, PLIN2, SNAPIN, ERMN, SPARC, ACAN, CDH20, ADGRL3, RGS10, TTC19, BRIP1, UGT2A2, ATP6V1C2, ZNF213, RBM24, GDF5, CDC37L1, EMILIN3, PPP1R12A, MMP1, SERPINH1, GLA, C1QTNF1, DLL1, MEIS2, TMEM47, LYG2, OLFM4, TAFA2, CDK14, DACT1, SERPINE2, CHRNA4, PLBD1, ANGPTL1, STMN2, DIRAS2, SS18, PCDH7, ANGPTL2, PRPF31, SPON1, ADA2, SPRYD4, OLFM2, EBNA1BP2, SLC7A10, SMARCB1, UBA3, FMO3, QKI, CNMD, HTRA3, TBCE, AOPEP, PTHLH, C7, LGMN, MMP2, RGMB, RCAN1, COL9A2, CTSA, CYBA, HABP4, ABCC8, PFKP, ANKRA2, SPSB4, TMEM9B, GAS6, TMEM176B, UGP2, RPE65, GALNT16, CRMP1, HBP1, HMGA2, PAMR1, CDKL1, CDC42EP3, CDH19, SALL4, PTH2, ACADL, STRBP, CAPSL, AGTRAP, OSR1, ADCY4, NDUFB10, WTAP, FN1, PARK7, NFKB2, PHAX, NMD3, SELENOP, SEMA5A, TLCD4, TUBB4B, C1QTNF6, MBOAT2, DENND6B, PAWR, ALDH1L2, ZNF629, FOXC1, ABCB5, CTSH, PPP6R3, RGR, TEX2, ESRRG, GPR37L1, ACOX1, RGMA, ZMYM2, CROT, UBE2G1, RLBP1, PKDCC, RTN4, CES2, CPA6, SLC37A2, NPM3
Column: 12861_2015_95_MOESM1_ESM.xlsx-Significant_for_Interaction-Unnamed_2

Genes (144): EXT1, CES2, ASIC2, EPHA5, TAT, KHDRBS3, PUS3, SLC39A7, IDS, CTH, C1orf21, PLPP1, MLC1, OTOS, JARID2, FABP7, ALKAL1, HARBI1, FGF8, PCDH15, FANCL, ASB6, TEX47, CNTNAP2, GABRR1, ETF1, SCFD2, SOX6, CEACAM5, NRCAM, G3BP2, COMT, ZNF674, CTSK, TCN2, PTX4, CHSY3, THOC5, CCDC63, LMCD1, MAPK6, NEU1, RUFY4, ZDHHC6, NOP9, WFS1, TMEM97, CRIP1, TTYH2, ITGBL1, GPR85, FGFBP3, WIF1, ADAMTS3, P2RY4, TPI1, LTA4H, FGFRL1, HEXD, ADGRL2, LRIG1, STOM, MXRA8, GFRA2, ALDH7A1, GATM, BICD2, DPP10, FAT3, RGMB, COPS9, TGFBR2, TNFAIP1, LRIG3, VPS13C, NABP1, MLLT11, ATP6AP2, CTNNAL1, PLA2G6, CDKN2C, ISG20L2, NMRK2, LYRM4, CES1, YARS2, PKM, CYP3A4, CCN4, STEAP1, LCP2, TMEM37, SNRPA1, ALX1, ADAM7, FIBIN, SNX18, THUMPD1, CRABP1, CA7, XBP1, MMP3, DRC12, BCL7A, DAO, ELOVL2, TFAP2A, PCDH7, SMN1, GAS2, PDGFRL, RALGPS1, CNDP2, TAFA5, CFAP410, BDNF, MYF5, DACH2, WARS2, ARL8B, PCK2, TBC1D20, HPS1, NFIA, SLC35G2, SRSF2, MRPS14, MMP13, PTPRD, SKAP1, ACAA1, DNM1L, ERO1A, CRIM1, FGFR3, SLITRK2, SENP1, ATP13A1, ITGAD, JAG1, PLAC9, ESRRG, CHODL, TCF7L2
Column: 12861_2015_95_MOESM1_ESM.xlsx-Significant_for_Blastema_Sample-Unnamed_2

Genes (20): PECR, TUBGCP6, TSGA10, EFHC1, UQCRH, INTS11, FASTKD4, EFHB, CFAP276, PPHLN1, PTPN6, TOX2, DNER, BBLN, NSUN4, WRN, ZMYM1, F13B, TOX, GDAP1
Column: 12861_2015_95_MOESM1_ESM.xlsx-Significant_for_Amputation_Site-Unnamed_2

Genes (70): C1QTNF6, ESRRG, NRCAM, ISG20L2, DAO, TAFA5, TGFBR2, YARS2, ZMYM2, CAPSL, CDKL1, ETF1, NR2C1, DACT1, SLC7A10, ALKAL1, EMILIN3, RGMA, RTN4, FABP7, ACAN, PARK7, WARS2, FOXC1, SNRPA1, DNM1L, PUS3, NABP1, LRIG3, OTOS, EPHA5, SENP1, ASIC2, G3BP2, TMEM47, ASB6, JARID2, COL9A2, SLC35G2, HABP4, GPR37L1, CNMD, GDF5, CDKN2C, ANGPTL1, HBP1, TBC1D20, RGMB, MLLT11, MAPK6, ERMN, PLAC9, OLFM2, UBA3, ADGRL3, CPA6, CFAP410, PTPRD, SRSF2, SPSB4, FGF8, ZNF674, PDGFRL, CRABP1, OSR1, SMN1, CDH20, FGFR3, MYF5, ITGBL1
Column: 12861_2015_Article_95.nxml--Abbreviation
Caption: both would seemingly be required to induce and maintain a plastic state. In Table **1**  Genes with higher expression in basal-LB tissuesCAPSLCRABP1ACANCOL9A2DACT1EMILIN3FGFR3FOXC1GDF5ITGBL1LECT1TGFBR2MYF5OLFM2PLAC9ACCN1CDH20CPA6DAOEPHA5ERMNFAM19A5FABP7GPR37L1LPHN3NRCAMOTOSPARK7RGMARGMBSLC7A10TMEM47ANGPTL1C1QTNF6OSR1CDKL1CDKN2CLRIG3PDGFRLPTPRDTMEM22ESRRGFAM150AFGF8G3BP2HABP4JARID2OBFC2AZMYM2ASB6SENP1SPSB4UBA3HBP1NR2C1SFRS2SNRPA1ZNF674ETF1ISG20L2PUS3C21orf2DNM1LTBC1D20WARS2YARS2MAPK6MLLT11RTN4SMN1

Paper: PMC4657325
